Paper: PMC8270630
Source: Rummagene, which extracts columns of genes from supplementary tables. Genes are given as human symbols even where the study used another organism, and not in the table's order.

Column: medi-100-e26530.nxml--Gene_symbol
Caption: genes. The names, abbreviations, and functions for these hub genes are shown in Table **4**  Functional roles of 5 hub genesHELLSTIMP2MYH11QSOX1LAMA4
Genes (5): MYH11, LAMA4, QSOX1, HELLS, TIMP2
